Source: Rummagene, which extracts columns of genes from supplementary tables. Genes are given as human symbols even where the study used another organism, and not in the table's order.

Genes (15): HMGB1 IL10 TLR4 IL6 CASP3 MPO TNF RPS18 FOXP3 HSPA1A RPS29 PTGES B2M IL18 MMP9
Column: fped-11-1225294.nxml--Genes_Probe
Caption: the results expressed as fold-change from control. Details of the primers are presented in **Table 2**  List of taqMan gene array ovine-specific probes for qPCRIL-1αIL-1βIL-6IL-8IL-10IL-18TNFNFκBCXCL-10HMGB1FOXP3MMP-9MPOSAATLR-4CASP-1CASP-3CASP-8HSP70PTGESPTGS-2S18B2MS29

Paper: PMC10626530
